Gene lists read by software from the paper's tables and supplementary files (Rummagene). Names were converted to human gene symbols, whatever the organism studied; row order is not kept.

Genes (8): C2 C3 C4A C5 C6 C7 KRT10 KRT9
Column: fnut-07-00115.nxml--Sample_no; fnut-07-00115.nxml--Sample
Caption: 91.4 nmol/g in Korean products and from 99.9 to 554.6 nmol/g in Chinese products (**Table 3**)  Organic acid contents of shinkiku productsC1C2C3C4C5C6C7K8K9K10K11K12K13

Paper: PMC7416650
